Source: Rummagene, which extracts columns of genes from supplementary tables. Genes are given as human symbols even where the study used another organism, and not in the table's order.

Genes (6): APOA1 CTHRC1 ERCC6L F5 NFE2L3 RTN4RL2
Column: v1.xml-Table_1-Gene

Paper: PMC13763221
